Source: Rummagene, which extracts columns of genes from supplementary tables. Genes are given as human symbols even where the study used another organism, and not in the table's order.

Genes (19): LRP5, ZMIZ1, MIDEAS, AHRR, PRKCA, RYBP, MYO1G, F2RL3, ALPP, CNTNAP2, GFI1, AVPR1B, CPOX, PRSS23, GPR15, ITPK1, RARA, CPAMD8, ARRB1
Column: 13148_2018_591_MOESM1_ESM.xlsx-Table_S1_EWAS_Discovery-Unnamed_3
Caption: Illumina Infinium HumanMethylation 450 Beadchip (450K) (San Diego, CA, USA) in HIV-infected samples (cohort **1**)  Table S1. Epigenome-wide significant CpG sites associated with tobacco smoking in a discovery sample. Table S2. Epigenome-wide significant CpG sites associated with tobacco smoking in a replication sample. Table S3. Machine learning selected 698 CpGs for the prediction of HIV frailty. (XLSX 77 kb)

Genes (27): CPOX, AHRR, CNTNAP2, AVPR1B, FGF23, NFE2L2, SEMA7A, F2RL3, LRP5, ETV6, ITPK1, CDKN1A, HNRNPA1, ZC3H3, PDZD2, MIDEAS, GNG12, MYO1G, ARRB1, PLCL2, TNRC18, GFI1, RARA, ZMIZ1, PRSS23, LRRC32, PRKCA
Column: 13148_2018_591_MOESM1_ESM.xlsx-Table_S2_EWAS_Replication-Unnamed_3

Genes (423): C5orf15, FBXL7, SOX21, PACS1, SKI, LIMS1, OSBP, CELF2, GATAD2A, C10orf105, MBP, SERPINB6, CPAMD8, RPTOR, UPP2, RNF144B, ZNF257, TMEM140, CDX2, SYT2, HHIP, NCALD, ALPP, BLCAP, PCDHGA4, TRIM37, KLHL1, SMIM3, GPX1, SMAD6, TMEM278, E2F1, PHLDB1, ST8SIA1, PAX7, SARAF, RNF186, MSRA, TAS1R3, CORO1B, GBP4, ZNF414, MMP14, CXCR5, ITPK1, TOX, CNTNAP2, TGFBI, SCRT1, PTPN9, NFATC3, RHOG, SLC7A5, SACM1L, TTYH2, RBFOX1, BTBD7, CDK5R1, RIN1, TDRD10, PLCD1, C19orf33, RBPJ, IQGAP2, RUNX3, ATP4B, LMTK2, UXS1, TBC1D10A, TRIM39, INPP5D, NAV2, SH3BP5, NOL4, DESI1, RYBP, NME5, TIMM44, MTSS1, PARD3, MIMS1, FAM180B, DLX2, GAB1, MAP3K8, KLK15, CCDC102A, TNXB, EMC3, ARID5B, MYH7B, CD180, SPRING1, MED12L, PGS1, SP8, RAB35, CELF1, SUSD6, SYNPO, RHBDF1, RAP1GAP2, HES3, TG, PDZRN3, ACHE, LMNA, NADSYN1, CDKN1A, IFT140, ITGAL, EFCC1, ISL1, ACAP3, XKR7, TMEM244, TMEM39A, PLPP4, DNASE2B, ETS2, ROM1, RASA3, RECQL5, SIN3B, DOCK5, TTC22, TDRD1, ETV6, KCNQ1, NT5C1A, PRKAR1B, AHRR, MAML3, RCBTB2, QRFPR, TAS2R42, ZMIZ1, MYO10, PEF1, ACTN1, SEMA7A, CMSS1, KIF13A, POU3F1, FGF23, AXIN2, PPIG, TIAM2, TAFA5, ZC3H11D, MICAL1, POLQ, KLHDC8B, AUTS2, TENM4, JARID2, TNRC18, RIPK1, PC, PRKCA, BRAT1, SS18L1, SERPINF1, LOXL3, MINK1, TUBGCP2, DYNLT1, IMMP2L, HIC1, ZBED3, STK24, NUP50, AMACR, TENM2, ZNF365, PATL2, PPIC, LSP1, ASB2, PRC1, PROM1, MTFP1, PIK3R5, GNA12, ADARB1, NDUFA5, GRK1, LIG3, TMEM64, BLNK, LRRN3, JAML, NXN, ATOH8, MS4A3, FAM133B, CARD11, GHR, PPA2, FOXP1, FBXL18, AVPR1B, TTC7A, SEMA4C, TMTC1, C18orf32, BANF2, LRFN5, ARL4C, TSC2, CD37, SLCO3A1, SCN8A, LNX2, CNTNAP3, DOCK3, GPR68, KLK10, PITX1, CD38, DMTN, SNTG2, IGFLR1, CPNE7, NFE2L2, SLC2A1, CHD7, HOXA7, CPLX1, SIAH3, ZG16B, CHRNA5, GSE1, CPOX, OSGEPL1, PYCARD, SLC1A5, MAML2, HDAC7, MYO1G, CSRNP1, ZBTB47, RAB22A, RARA, SIPA1L2, ARID1A, DMRTA2, SLC39A14, OSBPL5, STAT5A, TRA2A, GFI1, AMER3, RAB17, CYP1A1, MSX1, CAPN8, ZBTB37, CLK3, SNRNP35, TGFBR2, ARHGAP26, GNB5, NCK2, VWA3B, TECTA, LIM2, MAP1LC3B2, DLGAP1, PIWIL1, MAP1LC3A, VSIG2, SLC23A2, KAT6A, SP4, SLFN11, GSPT1, RAB37, MAP2K4, HSD17B8, CARNS1, GPR15, FAF2, TERT, COL12A1, TGFA, ZNF837, ZIC2, KLHL35, XYLT1, PLEC, PDE6A, RIOX2, HIRIP3, FBRSL1, CCRL2, RGL1, SIGLEC15, DPP10, SORCS3, GTF3C1, GPR55, PITX2, CCDC197, B3GALT4, HNRNPAB, FGF6, EHMT2, SNX8, DGKZ, SIK3, RANGRF, CHADL, CBLN1, PEX14, STK40, PDE4D, FCMR, ARRB1, ANKRD29, MCAM, PNMT, MEIS1, NOTCH1, EYA4, RSBN1, SORL1, FOXP4, CLDND1, BBS10, POLR1A, NPB, SMURF1, GALK1, SMG6, WBP1L, SPATS1, TTC21B, HECW1, SMYD2, FAM89A, CBFA2T3, TAGLN3, PCDH17, TMC4, SLC4A8, FBLN7, B4GALNT3, PTGDR2, MAD1L1, GNG12, NCOA4, RAB3A, TBCD, EFCAB6, CLASP1, PLCXD2, ATP11A, LRP5, TNFRSF4, MYRIP, RET, TNNI2, ATOSB, CEBPZ, GANAB, BNIP3, ARHGEF18, SLC25A10, PGLS, CARD14, ITGA2B, PTPRN2, RFTN1, NHERF1, NAP1L4, SPEF2, GXYLT1, DSTYK, YLPM1, PPP1R15A, MIDEAS, F2RL3, CTTN, IGF2BP3, TCERG1L, ANPEP, CYTH4, KLHL6, PWWP2B, RREB1, SNX29, SGTA, UBD, DEPTOR, KCNT1, HNRNPA1, EFNA3, NEK6, HSH2D, RBBP4, ICAM4, SKIC2, PGAP2, TPST1, SUB1, STXBP4, CGNL1, RELL1, GNG11, CUX1, VTI1A, PACRG, PRSS23, AMER2, PSEN1, FAM178B, BORCS6, ATXN7L1, SAMD4A, COQ8A, ITGA11, PTK2
Column: 13148_2018_591_MOESM1_ESM.xlsx-Table_S3_Selected_CpGs-Unnamed_3

Paper: PMC6293604
